Paper: PMC8971676
Source: Rummagene, which extracts columns of genes from supplementary tables. Genes are given as human symbols even where the study used another organism, and not in the table's order.

Column: DataSheet1.docx-3-Gene_name
Caption: Click here for additional data file
Genes (20): SAA2 FCN2 CFHR2 ICAM1 HFE PIGR SAA1 KRT9 CRISP3 PROZ IGFBP3 PDE4DIP CFHR4 HBD TFRC CD14 NCAM1 CRP CD44 SOD3

Column: DataSheet1.docx-3-Gene_name_1
Caption: Click here for additional data file
Genes (18): ATXN7L3 DBH FGG C8G IGL APOC1 APOC2 CPB2 A2M FGB F13A1 APOC4 LRG1 LTBP1 PPBP CFD MST1 HRG
